Source: Rummagene, which extracts columns of genes from supplementary tables. Genes are given as human symbols even where the study used another organism, and not in the table's order.

Genes (49): ANXA1, ARHGAP15, BDKRB1, C16orf46, CASP8, CDC42SE1, CEP83, DAPP1, DIDO1, DNPEP, DUSP2, EFCAB11, ELANE, ETS1, FDFT1, FERD3L, FKBP4, GAPDH, HNRNPA0, HOXC5, INHBB, ISL1, MBD4, MBTPS2, MC3R, MED16, NFYC, PKIA, PNMA2, POU4F3, PSMB7, PTPRCAP, RAD50, RBFA, RCN2, RECQL5, RFTN1, RNF185, RPL14, SCUBE3, SELENBP1, SLC30A3, SUPT5H, TAF7, TCP1, TINF2, TSNAX, ZBTB45, ZNF681
Column: mp201341a.nxml--Gene
Caption: we identified multiple CpG sites across the genome exhibiting significant ASD-associated differential DNA methylation (**Table 1**)  The top 50 differentially methylated CpG sites identified in ASD-discordant MZ twin pairs, ranked by statistical significance and mean Δβ (calculated as DNA methylation level of ASD twin minus well twin)NFYCDNPEPTSNAXTCP1FERD3LRCN2MBTPS2PKIADAPP1CCDC41HOXC5RPL14PSMB7TAF7INHBBHNRPA0MC3RBDKRB1FDFT1RAD50RECQL5ZNF499ARHGAP15PTPRCAPTINF2C18orf22RAFTLINC14orf143RNF185SUPT5HANXA1C16orf46GAPDHFKBP4LOC112937SLC30A3ZNF681SELENBP1ELA2DUSP2CDC42SE1PNMA2POU4F3DIDO1SCUBE3CASP8THRAP5MBD4ETS1ISL1

Genes (18): ASTN1, BZW1, CIRBP, COL5A3, DCC, IGSF9, JPH3, KNDC1, KRT85, MXI1, NLRP6, NRXN1, NUP43, OR8B8, P2RY11, SPHK1, TCEAL4, TFF3
Column: mp201341x11.doc-0-Unnamed_2
Caption: Click here for additional data file

Paper: PMC3906213
